Paper: PMC6721582
Source: Rummagene, which extracts columns of genes from supplementary tables. Genes are given as human symbols even where the study used another organism, and not in the table's order.

Column: cells-08-00775.nxml--Gene
Caption: T Cell Expressed and Secreted was higher in KOMA than in KOMY adipose tissue (**Table 4**)  Adipokines and cytokines in VATAdiponectinAgRPANGPL3CRPDPPIVEndocanFetuinAFGFacidicFGF21HGFICAM1IGFIIGFIIIGFBP1IGFBP2IGFBP3IGFBP5IGFBP6IL6IL10IL11LeptinLIFLiopcalin2MCP1MCSFOncostatinMPentraxin2Pentraxin3Pref1RAGERANTESRBP4ResistinSerpinE1TIMP1TNFaVEGF
Genes (6): ACLY, B2M, CPT1A, FABP1, FASN, HPRT1
